Source: Rummagene, which extracts columns of genes from supplementary tables. Genes are given as human symbols even where the study used another organism, and not in the table's order.

Genes (10): BCL2A1, BIRC3, BCL2, IL10, APAF1, GAPDH, XIAP, NOL3, CD70, BIRC2
Column: pharmaceuticals-17-01529.nxml-Table_A1-Unnamed_0

Paper: PMC11597735
